Paper: PMC11590347
Source: Rummagene, which extracts columns of genes from supplementary tables. Genes are given as human symbols even where the study used another organism, and not in the table's order.

Column: 12967_2024_5882_MOESM1_ESM.xlsx-图表-Unnamed_0
Genes (15): BCR FGFR1 FGFR2 FGFR3 FLT1 FLT3 FYN IFNAR2 KIT LCK LYN RRM1 RRM2 SRC TEK
